Paper: PMC5654933
Source: Rummagene, which extracts columns of genes from supplementary tables. Genes are given as human symbols even where the study used another organism, and not in the table's order.

Column: mbo005173539sd1.xlsx-Dataset_S1B-Unnamed_3
Genes (5): KRT1, KRT5, C1QL3, KRT15, KRT14
